Paper: PMC13625921 (part 1 of 2)
Gene lists read by software from the paper's tables and supplementary files (Rummagene). Names were converted to human gene symbols, whatever the organism studied; row order is not kept.

Column: ADVS-9999-e77996-s006.xlsx-Supplementary_Table_S2-1-Table_S2_Proteomic_identification_of_potential_GALK1-interacting_proteins_by_LC-MS_analyses
Genes (1377): AARS2 AASDHPPT ABCE1 ABCF1 ABCF2 ABHD12 ABLIM1 ACACA ACACB ACAD11 ACAT1 ACBD3 ACLY ACO2 ACOT8 ACSL3 ACTB ACTBL2 ACTN1 ACTR1A ACTR2 ACTR3 ADA ADAR ADD1 ADD3 ADISSP ADSS2 AGAP3 AGK AGO2 AHCY AHNAK AIFM1 AIMP1 AIP AKAP11 AKAP8 AKAP8L ALDH18A1 ALDH1B1 ALDH3A2 ALDH7A1 ALDH8A1 ALDOA ALG1 ALG13 ALKBH4 ALKBH5 ALOX12B ALYREF AMMECR1 AMMECR1L ANAPC10 ANKFY1 ANLN ANP32B ANXA2 AP2A1 AP2B1 AQR ARAF ARCN1 ARF1 ARF4 ARG1 ARGLU1 ARHGAP22 ARL1 ARMC6 ARMCX3 ARPC2 ARPC4 ARPC5 ARPC5L ASH1L ASNS ATAD3A ATAD3B ATP1A1 ATP1B3 ATP2A2 ATP5F1A ATP5F1B ATP5F1C ATP5ME ATP5MG ATP5MK ATP6V1A ATXN10 ATXN2L AURKB B3GALT6 BAG5 BCAS2 BCAT2 BCL2L1 BCL2L2-PABPN1 BCLAF1 BLMH BLVRB BMS1 BOLA1 BOLA2B BOP1 BPNT1 BRCC3 BSG BTF3 BUB3 BUD23 BYSL C1QBP C1orf167 C1orf35 C3 C4A C8orf33 C8orf82 CA2 CACTIN CACYBP CAD CALM2 CALML5 CALU CAMSAP3 CANX CAPRIN1 CAPZA1 CAPZA2 CAPZB CARM1 CARMIL2 CARS1 CASP14 CAT CBS CBX3 CCAR1 CCDC47 CCDC88A CCDC88C CCS CCT2 CCT5 CCT6A CCT8 CDC20 CDC37 CDC42EP1 CDK2 CDK4 CDK5 CDK5RAP1 CDK6 CDK9 CDKAL1 CDKN2A CELF4 CEP170 CEP350 CEP43 CEP55 CEP57 CFAP20 CFAP57 CFL1 CGGBP1 CHCHD3 CHD4 CHERP CHLSN CHMP1A CHORDC1 CHTOP CIAPIN1 CIRBP CISD1 CISD2 CKAP4 CKAP5 CKB CKMT1B CLASP2 CLN6 CLNS1A CLPTM1 CLPTM1L CLPX CLTC CLUH CMBL CMC4 CNBP CNN2 CNN3 CNOT1 CNOT9 COASY COPB1 COPB2 COPG1 COPRS COQ6 COQ8A CORO1C COX11 COX15 COX6C COX7A2 COXFA4 CPA4 CPNE3 CPNE7 CPOX CPPED1 CPSF1 CPSF2 CRKL CRNKL1 CRTC3 CRYBG1 CSDE1 CSNK1D CSNK2A1 CSNK2A2 CSNK2B CSRP2 CSTA CSTB CTNND1 CTPS1 CTPS2 CTSB CTSD CUL2 CUL3 CUL5 CUL7 CWF19L1 CWF19L2 CYC1 CYCS DAP3 DARS1 DBN1 DCD DCTN1 DCTN2 DCTPP1 DCUN1D1 DCUN1D5 DDB1 DDOST DDX1 DDX20 DDX21 DDX23 DDX39B DDX3X DDX41 DDX46 DDX5 DDX52 DDX59 DDX6 DECR2 DEFA1B DEK DENR DFFA DHCR24 DHCR7 DHRS7B DHX15 DHX30 DHX35 DHX36 DHX9 DIAPH3 DIMT1 DLAT DNAAF5 DNAJA1 DNAJA2 DNAJA3 DNAJB11 DNAJB6 DNAJC10 DNAJC19 DNAJC2 DNAJC7 DNAJC9 DNMT1 DOCK7 DPM1 DRG1 DRP2 DSC1 DSC3 DSG1 DSP DSTN DSTYK DUSP11 DUT DYNC1H1 DYNC1I2 DYNC1LI1 DYNLL1 E2F7 ECH1 ECI2 ECPAS EDARADD EDC3 EDC4 EEF1B2 EEF1D EEF1E1 EEF1G EEF2 EFHD2 EGLN1 EI24 EIF2AK2 EIF2B3 EIF2B4 EIF2B5 EIF2S3 EIF3B EIF3CL EIF3D EIF3E EIF3F EIF3G EIF3I EIF3K EIF3M EIF4A3 EIF4E EIF4E2 EIF4EBP1 EIF4ENIF1 EIF4G1 EIF5A EIF6 ELAVL1 ELOB ELOC ELP1 ELP4 ELP6 EMD EML4 ENAH ENO1 EPRS1 ERAL1 ERH ERI3 ERLIN1 ERO1A ESRP2 ESS2 ESYT1 EWSR1 EXOSC1 EXOSC10 EXOSC3 EXOSC4 EXOSC5 EXOSC6 EXOSC7 EXOSC9 FABP5 FAF2 FAM120A FAM120B FAM133A FANCD2 FANCI FARSA FARSB FASN FAT3 FAU FBL FBXL13 FBXO21 FBXW11 FECH FHL1 FLAD1 FLII FLNA FLNB FLYWCH2 FMR1 FN3KRP FNTA FOXRED1 FRYL FTO FXR1 G3BP1 G3BP2 G6PD GALK1 GALNT5 GAPDH GAR1 GARS1 GATD1 GCAT GCLM GCN1 GDAP1 GEMIN2 GEMIN5 GFPT1 GGCT GHDC GIGYF1 GIGYF2 GLO1 GLRX3 GLUD1 GLYR1 GNAI3 GNAS GNB1L GNL3 GNL3L GNPAT GOLGA3 GORASP1 GPC4 GPX1 GPX4 GSDMA GSE1 GSPT1 GSTM1 GTF2F1 GTF2I GTF3C3 GTF3C4 GTPBP4 GTSE1 H1-3 H2AC19 H2AX H2AZ1 H2BC11 H3-3A H3-7 H3C13 H4C11 HACD3 HADHA HADHB HAGH HAT1 HAUS6 HCFC1 HDAC1 HDAC10 HDAC2 HDGF HDHD3 HDX HEATR1 HEATR3 HEATR6 HELZ HERC5 HGH1 HIGD1A HIGD2A HLA-C HLCS HMCES HMG20A HMGB1 HMGCL HMMR HNRNPA0 HNRNPA1 HNRNPA2B1 HNRNPA3 HNRNPC HNRNPD HNRNPDL HNRNPF HNRNPH1 HNRNPH2 HNRNPH3 HNRNPK HNRNPL HNRNPLL HNRNPM HNRNPR HNRNPU HNRNPUL2 HOXA5 HPRT1 HSD17B10 HSD17B12 HSDL2 HSP90AA1 HSP90AB1 HSP90B1 HSPA14 HSPA1B HSPA5 HSPA8 HSPA9 HSPB1 HSPBP1 HSPD1 HSPH1 HUWE1 IBA57 IDE IDH3B IFIT2 IGF2BP1 IGF2BP2 IGF2BP3 IKBKB ILF2 ILF3 ILKAP IMMT IMPDH2 INPP4A IPO5 IPO7 IPO8 IPO9 IRAK1 IRAK2 IRS4 ISOC1 ISOC2 ITPK1 IVNS1ABP JAK1 JCHAIN JPT2 JUP KARS1 KCNB1 KCTD5 KCTD6 KDELR1 KDM1A KEAP1 KHDRBS1 KHSRP KIF11 KIF13B KIN KLF16 KLHDC10 KLHL13 KLHL9 KLK7 KPLCE KPNA2 KPNA3 KPRP KRT1 KRT10 KRT14 KRT15 KRT2 KRT3 KRT4 KRT6B KRT75 KRT78 KRT9 KRTCAP2 KTN1 LAGE3 LAMP2 LANCL1 LANCL2 LARP1 LARP4 LARP4B LARP7 LAS1L LBR LDHA LDHB LEMD2 LENG9 LETMD1 LGALS7B LIMA1 LIN28B LIN7A LMNA LMNB1 LMNB2 LOC102724159 LPA LPCAT1 LRPPRC LRRC40 LRRC47 LRRC59 LSM10 LSM12 LSM14A LSM14B LSM2 LTBP1 LTV1 LUC7L3 LYPLA2 LYPLAL1 LYZ MAD2L1 MAGED1 MAGED2 MAP1B MAP2K3 MAP2K4 MAP3K7 MAP4 MAPK1 MAPK9 MARCKS MARCKSL1 MAT2A MATR3 MAX MAZ MCCC1 MCCC2 MCM3 MCMBP MCTS1 MDH1 MDN1 MED23 METTL2B MFGE8 MGA MGST2 MGST3 MICOS13 MID1IP1 MIF MIMS1 MINDY3 MKI67 MKLN1 MKRN2 MOB1B MOB2 MOCS2 MOGS MOV10 MPC2 MPDU1 MPG MPP1 MRM3 MRNIP MRPL14 MRPL39 MRPL4 MRPL50 MRPS2 MRPS22 MRPS23 MRPS27 MRPS28 MRPS34 MSH2 MSH6 MT-ATP6 MT-CO2 MTA1 MTAP MTDH MTHFD1 MTHFD1L MTHFD2 MTMR14 MTPN MVD MYBBP1A MYH10 MYH9 MYL12A MYL6 MYO1B MYO1C MYO1D MYO6 NAA10 NACA NANP NAP1L1 NAP1L4 NAT10 NAXE NCBP1 NCBP2 NCDN NCKAP1 NDUFA5 NDUFB10 NDUFB4 NDUFB9 NDUFS2 NDUFS3 NEK9 NELFB NHERF2 NIP7 NKAP NKRF NME1-NME2 NME3 NME7 NMNAT1 NOC4L NONO NOP2 NOTCH2 NPEPPS NPM1 NR1H4 NRDC NSUN4 NSUN6 NT5DC1 NT5DC2 NTPCR NUBP2 NUCLEOLIN NUDC NUDT10 NUDT16L1 NUFIP2 NUP153 NUP155 NUP188 NUP205 NUP214 NUP62 NUP88 NUP93 NUP98 OAT OBI1 ODR4 OGT OR2B3 ORMDL2 OSBP2 OSGEP OSTC OTUD4 OXA1L PA2G4 PABPC1 PABPC4 PAICS PALLD PALS2 PAPSS1 PARK7 PARP1 PARS2 PAXX PBDC1 PC PCBP1 PCBP2 PCCA PCCB PCGF6 PCMT1 PDCD2L PDCD6 PDCD6IP PDE12 PDHA1 PDIA3 PDIA6 PDLIM5 PDLIM7 PDS5A PDXK PEF1 PEPD PES1 PET100 PEX11B PFAS PFDN1 PFDN2 PFKFB3 PFN2 PGAM5 PGLS PGP PHB1 PHB2 PHF5A PHF6 PHGDH PHKA1 PHKA2 PHKB PHKG2 PHRF1 PI4KA PIGT PIP PITHD1 PKM PKP1 PKP2 PLD3 PLPBP PLRG1 PLS3 PM20D2 PML PMPCB PNKD POLDIP2 POLDIP3 POLR1C POLR1D POLR2B POLR2G POLR2K POTEF POTEJ PPA1 PPA2 PPAT PPCDC PPHLN1 PPIL1 PPIL2 PPIL4 PPM1A PPM1B PPME1 PPP1CA PPP1CB PPP1R10 PPP2R2A PPP6C PPP6R3 PRADC1 PRC1 PRDX1 PRDX2 PRDX3 PRDX4 PRDX5 PRDX6 PRIM2 PRKAA2 PRKACA PRKAR1A PRKDC PRKRA PRMT1 PRMT3 PRMT5 PROSER1 PROSER2 PRPF19 PRPF31 PRPF38B PRPF40A PRPF6 PRPF8 PRPS1 PRPSAP1 PRPSAP2 PRRC2B PRRC2C PRSS3 PSMA1 PSMA3 PSMA4 PSMA6 PSMA7 PSMB1 PSMB3 PSMB5 PSMB6 PSMC3 PSMC4 PSMC6 PSMD11 PSMD12 PSMD13 PSMD14 PSMD3 PSMD4 PSMD6 PSMD8 PSME1 PSME2 PSME3 PSPC1 PTBP1 PTBP3 PTER PTGES3 PTPN11 PTRH1 PUF60 PUM1 PURA PYCR3 QKI QPCT QPCTL RAB13 RAB14 RAB39A RACK1 RAD50 RAE1 RALY RAN RANBP10 RANBP9 RANGAP1 RARS1 RAVER1 RBBP4 RBBP6 RBBP7 RBM10 RBM14 RBM17 RBM22 RBM25 RBM28 RBM8A RBMX RCC1 RCC2 RCL1 RCN2 RCOR1 RECQL RER1 RFC2 RFC3 RFC4 RHOG RIBC2 RIF1 RIOK1 RIOX2 RNF114 RNF138 RNF25 RNPEP ROCK1 RPA1 RPIA RPL10 RPL10A RPL11 RPL12 RPL13 RPL13A RPL15 RPL17 RPL18 RPL19 RPL22 RPL22L1 RPL23 RPL23A RPL24 RPL26 RPL27A RPL28 RPL29 RPL3 RPL30 RPL31 RPL32 RPL34 RPL35 RPL35A RPL36 RPL37A RPL38 RPL39 RPL5 RPL7 RPL7A RPL8 RPL9 RPLP1 RPLP2 RPN1 RPP30 RPRD1A RPS10 RPS11 RPS12 RPS13 RPS14 RPS15 RPS15A RPS16 RPS18 RPS2 RPS20 RPS21 RPS23 RPS24 RPS25 RPS26 RPS27 RPS27A RPS27L RPS28 RPS3 RPS3A RPS4X RPS5 RPS6 RPS7 RPS8 RPS9 RPSA RRBP1 RRM1 RRP1 RRP15 RTCA RTCB RTF2 RTKN RTRAF RUFY1 RUVBL1 RUVBL2 RWDD2B S100A14 S100A7 S100A8 SAAL1 SACK1B SAFB2 SAMHD1 SAMM50 SART1 SART3 SCAMP3 SCGB1D2 SCO1 SCO2 SCRIB SDC1 SDF4 SDHA SDHB SEC16A SEC23A SEC23B SEC24A SEC24C SEC61A1 SEC61B SEPTIN2 SEPTIN7 SERBP1 SERPINA10 SERPINA12 SERPINB12 SERPINB3 SERPINB6 SETSIP SF1 SF3A1 SF3B1 SF3B2 SF3B3 SF3B5 SF3B6 SFSWAP SFXN1 SFXN4 SGPL1 SH3GL1 SHC1 SIGMAR1 SIRT5 SKA1 SKI SKP1 SLAIN2 SLC16A1 SLC1A3 SLC25A1 SLC25A11 SLC25A13 SLC25A21 SLC25A22 SLC25A3 SLC25A4 SLC25A5 SLC27A4 SLC35A2 SLC3A2 SLC4A1AP SLC7A5 SLIRP SMARCC2 SMC1A SMC4 SMC6 SMN1 SMNDC1 SNAP29 SNAPIN SNRNP200 SNRNP40 SNRNP70 SNRPA1 SNRPB SNRPC SNRPD1 SNRPD2 SNRPD3 SNRPE SNRPF SNU13 SNW1 SP1 SPIN4 SPINDOC SPNS1 SPR SPRR2G SPTA1 SPTAN1 SPTBN1 SPTBN2 SPTLC1 SREK1 SRP68 SRP9 SRPK1 SRPRA SRPRB SRRM1 SRSF1 SRSF10 SRSF11 SRSF3 SRSF7 SRSF9 SSB SSBP1 SSR1 SSR3 SSR4 SSRP1 STAT3 STEEP1 STIP1 STK38 STK38L STOML2 STRAP STT3A SUFU SYNCRIP TAB2 TAB3 TACC3 TAF15 TAF4 TAF9 TAGLN2 TARDBP TARS2 TASOR2 TBC1D15 TBC1D4 TBCB TBL3 TCEAL4 TCP1 TDP2 TELO2 TET2 TEX14 TFB2M TFIP11 THOC2 THOC3 THRAP3 THUMPD3 THYN1 TIGAR TIMM13 TIMM21 TIMM23 TIMM29 TIMM50 TIPRL TK1 TKT TMA16 TMED9 TMEM126A TMEM165 TMEM33 TMEM97 TMLHE TMPO TNPO1 TNPO3 TNRC6A TNRC6B TOE1 TOMM20 TOMM22 TOP1 TOP2A TP53 TPI1 TPM1 TPM3 TPR TPX2 TRA2A TRAFD1 TRAP1 TRIM14 TRIM21 TRIM33 TRIM65 TRIP12 TRIP13 TRMT10C TRMT112 TSG101 TSLIG3A TSLIG3B TSR1 TTC4 TTK TTLL12 TUBA1A TUBA1B TUBA1C TUBB TUBB2A TUBB2B TUBB6 TUBB8 TUBG1 TUBGCP2 TUFM TWF1 TXLNA TXN TXNDC12 TXNDC5 U2AF1 U2AF2 U2SURP UBA1 UBA6 UBAC2 UBAP2 UBAP2L UBE2D3 UBE2L3 UBE2L6 UBE2N UBE2O UBE2S UBL4A UBR5 UBXN1 UCK2 UHRF1 UMPS UNC45A UPF1 UQCC5 UQCRC1 UQCRC2 USP10 USP15 USP24 USP9X UTP14A UTP4 VARS1 VBP1 VCP VDAC2 VDAC3 VPS37B VRK2 VRK3 WARS1 WDR18 WDR26 WDR27 WDR3 WDR33 WDR36 WDR45B WDR5 WDR6 WDR73 WDR77 WDR83 XPO1 XPO7 XRCC5 XRCC6 YBEY YBX1 YBX3 YES1 YME1L1 YRDC YTHDF2 YWHAH YWHAQ YWHAZ YY1 ZBTB2 ZC3H13 ZC3H14 ZC3H15 ZC3H7B ZC3HAV1L ZCCHC17 ZCCHC3 ZDBF2 ZMYM6 ZNF106 ZNF207 ZNF24 ZNF326 ZNF366 ZNF444 ZNF598 ZNF618 ZNF622 ZNF639 ZRANB2 ZSWIM4 ZYX

Column: ADVS-9999-e77996-s006.xlsx-Supplementary_Table_S2-2-Table_S2-2_Lists_of_proteins_identified_by_FLAG-tag_coupled_with_LC-MS_analyses_under_three_experimental_conditions
Genes (557): ABCF1 ACACA ACACB ACAT1 ACLY ACTB ACTR2 ACTR3 ADSS2 AGK AGO2 AKAP8 ALG13 ALKBH4 ALYREF ANXA2 AP2A1 AP2B1 ARF4 ARHGAP22 ARL1 ARPC2 ARPC4 ARPC5 ARPC5L ATAD3A ATP1A1 ATP2A2 ATP5F1A ATP5F1B ATP5F1C BCAS2 BCL2L2-PABPN1 BCLAF1 BMS1 BOLA2B BSG BYSL C1QBP C1orf35 C3 C4A CA2 CAD CAMSAP3 CAPZA1 CAPZA2 CAPZB CARS1 CASP14 CAT CCAR1 CCDC88A CCDC88C CCT2 CCT5 CCT6A CCT8 CDK2 CEP43 CFAP57 CFL1 CHERP CHLSN CHMP1A CIRBP CKAP5 CLNS1A CLTC CMBL COPRS CORO1C COXFA4 CRKL CSNK2B CSRP2 CTPS1 CWF19L2 DARS1 DBN1 DCTN2 DDB1 DDX1 DDX21 DDX39B DDX3X DDX5 DDX6 DECR2 DHX15 DHX30 DHX35 DHX9 DLAT DNAJA1 DNAJA2 DNAJC10 DPM1 DSC1 DSG1 DSP DUSP11 DYNC1H1 DYNLL1 E2F7 EDC3 EEF1B2 EEF1D EEF1E1 EEF1G EEF2 EIF3B EIF3E EIF3M EIF4A3 EIF4G1 ELAVL1 ELOB EMD ENO1 EPRS1 ERH EWSR1 EXOSC6 FABP5 FAM120A FARSA FARSB FASN FAT3 FBL FHL1 FLNA FMR1 FOXRED1 FRYL G3BP2 GALK1 GAPDH GAR1 GCN1 GIGYF1 GIGYF2 GNAS GNL3 GPC4 GTF2I GTPBP4 H1-3 H2AC19 H3C13 H4C11 HACD3 HADHA HAT1 HCFC1 HDAC1 HDAC2 HDHD3 HDX HERC5 HLCS HNRNPA1 HNRNPA2B1 HNRNPA3 HNRNPC HNRNPD HNRNPDL HNRNPF HNRNPH1 HNRNPH2 HNRNPH3 HNRNPK HNRNPL HNRNPM HNRNPR HNRNPU HNRNPUL2 HPRT1 HSP90AA1 HSP90AB1 HSPA1B HSPA5 HSPA8 HSPA9 HSPD1 HSPH1 IBA57 IGF2BP1 IGF2BP3 ILF2 ILF3 ILKAP IPO5 IPO8 IPO9 IRS4 ISOC2 IVNS1ABP JAK1 JCHAIN JUP KARS1 KDM1A KHDRBS1 KHSRP KIF11 KIF13B KLHL13 KPNA2 KPRP KRT1 KRT10 KRT14 KRT2 KRT78 KRT9 LANCL2 LARP1 LBR LGALS7B LIMA1 LIN28B LMNA LMNB1 LRPPRC LRRC40 LRRC47 LRRC59 LSM10 LSM14A MAP1B MAP3K7 MAT2A MATR3 MAX MAZ MCCC1 MCCC2 MGA MOB1B MOB2 MPP1 MRM3 MRPL4 MTA1 MTAP MTHFD1 MTHFD1L MTHFD2 MYH9 MYL12A MYL6 MYO1B MYO1C MYO1D MYO6 NAP1L1 NCBP1 NKAP NME1-NME2 NONO NOTCH2 NPM1 NTPCR NUCLEOLIN NUDT16L1 NUP155 NUP188 NUP214 NUP93 OAT OBI1 ODR4 OGT OSGEP OTUD4 PABPC1 PABPC4 PAICS PARP1 PBDC1 PC PCBP1 PCBP2 PCCA PCCB PCMT1 PDCD2L PDCD6 PDCD6IP PDLIM5 PEF1 PFAS PFKFB3 PGAM5 PHB1 PHB2 PHF5A PHGDH PHKA1 PHKB PHKG2 PI4KA PIP PITHD1 PKM PLPBP PLS3 PM20D2 PNKD POLR2G PPA1 PPM1A PPM1B PPP1CA PRDX1 PRDX2 PRDX6 PRKAR1A PRKDC PRMT1 PRMT5 PROSER1 PRPF19 PRPF31 PRPF8 PRPS1 PRPSAP2 PRRC2B PSMA4 PSMA7 PSMB1 PSMB3 PSMB5 PSMC3 PSMC4 PSMD11 PSMD12 PSMD13 PSMD8 PSME1 PSPC1 PTBP1 PTBP3 PTER PUF60 QKI QPCT QPCTL RACK1 RAN RARS1 RBBP4 RBM10 RBM14 RBM17 RBM22 RBM25 RBM8A RBMX RCC1 RCC2 RCN2 RCOR1 RFC3 RIOK1 RNF25 RPL10 RPL10A RPL11 RPL12 RPL13 RPL13A RPL15 RPL17 RPL18 RPL19 RPL22 RPL23 RPL24 RPL26 RPL27A RPL29 RPL3 RPL30 RPL31 RPL35 RPL35A RPL36 RPL38 RPL39 RPL5 RPL7 RPL7A RPL8 RPL9 RPLP1 RPLP2 RPN1 RPS10 RPS11 RPS12 RPS13 RPS14 RPS15A RPS16 RPS18 RPS2 RPS20 RPS23 RPS24 RPS25 RPS26 RPS27 RPS27A RPS27L RPS3 RPS3A RPS4X RPS5 RPS6 RPS7 RPS8 RPS9 RPSA RRBP1 RRM1 RTCB RTRAF RUFY1 RUVBL1 RUVBL2 S100A8 SDHA SDHB SEC61B SERBP1 SERPINB12 SF3A1 SF3B1 SF3B2 SF3B3 SF3B5 SF3B6 SH3GL1 SKI SLC16A1 SLC25A1 SLC25A11 SLC25A13 SLC25A22 SLC25A3 SLC25A4 SLC25A5 SLC27A4 SLC3A2 SLIRP SMC1A SMNDC1 SNRNP200 SNRPA1 SNRPB SNRPD1 SNRPD2 SNRPD3 SNRPE SNRPF SNU13 SNW1 SPINDOC SPTAN1 SPTBN1 SPTBN2 SPTLC1 SRRM1 SRSF1 SRSF10 SRSF11 SRSF3 SRSF7 SRSF9 SSR3 SSR4 SSRP1 STK38 STK38L STOML2 STRAP SYNCRIP TAB2 TAB3 TAF15 TAGLN2 TASOR2 TBC1D15 TCP1 TELO2 TET2 TEX14 THRAP3 TMEM33 TMPO TNRC6A TOMM22 TOP2A TPM3 TPR TRA2A TRAP1 TRIM21 TRIP13 TSLIG3A TSLIG3B TUBA1B TUBA1C TUBB TUBB2B TUBB6 TUBB8 TUFM TXN TXNDC12 U2AF2 U2SURP UBA1 UBAP2 UBAP2L UBE2L6 UBE2O UBXN1 UPF1 USP10 USP15 VBP1 WARS1 WDR26 WDR45B WDR5 WDR77 XRCC5 XRCC6 YBX1 YBX3 YME1L1 YRDC YWHAQ YWHAZ ZBTB2 ZC3H14 ZC3HAV1L ZCCHC3 ZDBF2 ZNF24 ZNF326 ZNF639 ZYX

Column: ADVS-9999-e77996-s006.xlsx-Supplementary_Table_S2-2-Unnamed_3
Genes (486): ABCF1 ACACA ACACB ACAT1 ACLY ACTB ACTR2 ACTR3 AGK AGO2 AIFM1 AKAP8 ALDOA ALG1 ALG13 ALKBH4 ALYREF AMMECR1L ANP32B ANXA2 ARAF ARCN1 ARF1 ARF4 ARL1 ARMC6 ARPC5L ATAD3A ATP1A1 ATP2A2 ATP5F1A ATP5F1B ATP5F1C ATP5MG BCAS2 BOLA2B BSG C1QBP CAD CAMSAP3 CANX CAPZA1 CAPZB CASP14 CCT2 CCT5 CCT6A CCT8 CDC42EP1 CDK2 CFAP57 CFL1 CISD1 CLASP2 CLNS1A CLTC CMBL COPB1 COX15 COXFA4 CRKL CSRP2 CSTA CSTB CTPS1 CTPS2 DAP3 DARS1 DCD DCUN1D5 DDX1 DDX21 DDX39B DDX3X DDX5 DECR2 DHCR24 DHRS7B DHX15 DHX30 DHX9 DLAT DNAJA1 DNAJA2 DNAJC10 DNAJC7 DPM1 DSG1 DSP DSTYK DUSP11 DYNC1H1 DYNLL1 E2F7 ECH1 EDC3 EEF1D EEF1G EEF2 EGLN1 EIF3F EIF3K EIF3M ELOC EMD ENAH ENO1 EPRS1 ERH ESS2 EWSR1 EXOSC7 FABP5 FAF2 FARSA FARSB FASN FAT3 FECH FLNA FMR1 FNTA FRYL G6PD GALK1 GAPDH GAR1 GCN1 GIGYF2 GNAS GPX4 GTF2I H1-3 H2AC19 H2BC11 H4C11 HACD3 HADHA HAT1 HDAC1 HDX HEATR1 HERC5 HIGD2A HNRNPA0 HNRNPA1 HNRNPA2B1 HNRNPA3 HNRNPC HNRNPF HNRNPH1 HNRNPH3 HNRNPK HNRNPL HNRNPM HNRNPU HNRNPUL2 HSD17B10 HSP90AA1 HSP90AB1 HSPA1B HSPA5 HSPA8 HSPA9 HSPD1 HSPH1 IBA57 IGF2BP1 IGF2BP3 ILF2 ILF3 ILKAP IMMT IPO5 IPO8 IPO9 IRAK1 IRS4 ISOC2 IVNS1ABP JAK1 JUP KARS1 KDM1A KHSRP KIF11 KIF13B KLF16 KLHL13 KLHL9 KPNA2 KPRP KRT1 KRT10 KRT14 KRT2 KRT9 LBR LDHB LENG9 LMNA LMNB1 LPA LRPPRC LRRC40 LRRC47 LSM12 LSM14A LUC7L3 MAGED2 MAP1B MAP3K7 MATR3 MAZ MCCC1 MCCC2 MCM3 MFGE8 MGA MKRN2 MOB1B MOB2 MPP1 MRM3 MRPL39 MTHFD1 MTHFD1L MTHFD2 MTPN MYH9 MYL6 NACA NAP1L1 NCBP1 NCBP2 NDUFB9 NKAP NME1-NME2 NONO NPM1 NTPCR NUCLEOLIN NUDT16L1 NUP155 NUP214 OAT OBI1 OGT OSTC OTUD4 PABPC1 PABPC4 PAICS PARP1 PBDC1 PC PCBP1 PCBP2 PCCA PCCB PCMT1 PDCD2L PDCD6IP PDLIM5 PEF1 PFAS PFDN2 PFKFB3 PGLS PGP PHB1 PHB2 PHF5A PHGDH PHKA1 PHKB PIP PITHD1 PKP2 PLS3 POLDIP3 POLR2G PPA1 PPM1B PPP1CA PPP2R2A PRADC1 PRDX1 PRDX2 PRDX4 PRDX5 PRDX6 PRKAR1A PRKDC PRMT1 PRMT5 PROSER1 PROSER2 PRPF19 PRPF31 PRPF40A PRPF8 PRPS1 PRPSAP2 PRRC2B PSMA4 PSMA7 PSMB3 PSMC3 PSMC4 PSMD3 PSME1 PSPC1 PUF60 QPCT QPCTL RACK1 RARS1 RBBP4 RBM10 RBM14 RBM25 RBMX RCC2 RCN2 RFC4 RHOG RIBC2 RIOK1 RNF25 RPIA RPL10A RPL11 RPL12 RPL13 RPL13A RPL17 RPL18 RPL22 RPL23 RPL24 RPL26 RPL27A RPL3 RPL30 RPL36 RPL38 RPL39 RPL5 RPL7 RPL7A RPL8 RPL9 RPLP1 RPLP2 RPN1 RPS11 RPS12 RPS13 RPS14 RPS15A RPS16 RPS18 RPS2 RPS20 RPS23 RPS24 RPS25 RPS26 RPS27 RPS27A RPS3 RPS3A RPS4X RPS5 RPS6 RPS7 RPS8 RPS9 RPSA RRBP1 RRM1 RTCB RUVBL1 SAMM50 SCAMP3 SCO1 SCO2 SDF4 SDHA SDHB SEC61B SERBP1 SERPINB12 SERPINB3 SF3B1 SF3B2 SF3B3 SFXN1 SH3GL1 SKP1 SLC16A1 SLC25A1 SLC25A11 SLC25A13 SLC25A22 SLC25A3 SLC25A4 SLC25A5 SLC27A4 SLC3A2 SLC7A5 SMC1A SMC6 SNAP29 SNRNP200 SNRPB SNRPD1 SNRPD3 SNRPE SPINDOC SPTAN1 SPTBN1 SPTBN2 SPTLC1 SRP68 SRRM1 SRSF1 SRSF11 SRSF7 SSR1 SSR4 STK38 STK38L STOML2 STT3A SYNCRIP TAGLN2 TCP1 TELO2 THRAP3 TIMM13 TIMM50 TMEM33 TMPO TNRC6A TOMM22 TOP2A TPR TRAP1 TRIM21 TRIP13 TSLIG3B TUBA1A TUBA1B TUBA1C TUBB TUBB2A TUBB2B TUBB6 TUBB8 TUFM TXN U2AF2 UBA1 UBAP2L UBE2O UQCRC2 VBP1 VDAC2 WARS1 WDR77 XPO1 XRCC6 YBX1 YBX3 YME1L1 YRDC YWHAQ YWHAZ ZC3H14 ZC3HAV1L ZCCHC17 ZMYM6 ZNF366 ZNF598
